Paper: PMC9768194
Gene lists read by software from the paper's tables and supplementary files (Rummagene). Names were converted to human gene symbols, whatever the organism studied; row order is not kept.

Column: Table1.XLSX-S3-Unnamed_1
Caption: Click here for additional data file
Genes (2131): ABCB11 ABCB8 ABCB9 ABCF2 ABCF3 ABCG2 ABHD14B ABHD17B ABHD2 ABL2 ABLIM2 ABR ACACA ACAN ACAP3 ACBD4 ACKR2 ACOT7 ACP6 ACSL3 ACTBL2 ACTN4 ACTR1A ACTR2 ACTR8 ACTRT3 ACVR1B ACVR2A ACVR2B ACYP1 ADAM19 ADAM9 ADAMTS1 ADAMTS17 ADAT2 ADCY2 ADCYAP1R1 ADGRF1 ADH5 ADI1 ADIPOQ AFF3 AGAP1 AGAP3 AGMAT AGO1 AGPAT3 AGTPBP1 AHCYL2 AHRR AIG1 AJAP1 AK1 AKAP11 AKAP5 AKR7L AKT1 AKT1S1 ALDH1A3 ALDH6A1 ALG1 ALG12 ALOX12 ALX4 AMER3 ANAPC1 ANAPC16 ANK1 ANK3 ANKDD1A ANKH ANKLE2 ANKMY1 ANKRD13D ANKRD16 ANKRD27 ANKRD33B ANKRD42 ANKRD44 ANKRD55 ANKRD9 ANKS1A ANKS6 ANO3 ANO7 ANP32A AOPEP AP1G1 APBB2 APEX2 APOA1 APOD APOL1 APOL3 APP ARAP1 AREL1 ARFGEF3 ARHGAP17 ARHGAP23 ARHGAP27 ARHGAP35 ARHGEF18 ARHGEF37 ARHGEF9 ARIH1 ARK2C ARL10 ARL11 ARL3 ARL4A ARL6 ARL6IP6 ARMCX6 ARPC2 ARPC5 ARRDC3 ARSD ARSG ARV1 ASAP2 ASB15 ASF1B ASGR1 ASPH ASPSCR1 ASTN2 ASXL2 ASXL3 ATAD3C ATG16L1 ATG2A ATL3 ATOH7 ATP2B1 ATP2B2 ATP5IF1 ATP6V0A1 ATP6V1E1 ATP7A ATP8B3 ATP9A ATP9B ATPAF1 ATXN7L1 ATXN7L2 ATXN7L3 B3GALT6 B3GNT6 BACE2 BAG2 BAIAP2L1 BBS7 BCAN BCAP29 BCAS3 BCAT1 BCL11A BCL2 BCL2L15 BCL7A BCL7C BCL9L BCLAF1 BCLAF3 BDP1 BEND3 BET1L BICD2 BIRC5 BLCAP BLOC1S5 BLOC1S6 BMI1 BMP3 BMP8A BNC2 BORCS5 BPTF BRAP BRD1 BRD9 BRI3BP BTBD1 BTBD19 BTBD3 BTBD9 BTD BTNL9 C10orf95 C11orf52 C11orf87 C11orf96 C14orf132 C15orf40 C19orf44 C1QTNF2 C1QTNF3 C1RL C1orf198 C21orf58 C22orf39 C2CD2 C2CD2L C2CD4A C2orf72 C4A C4B C5orf15 C5orf46 C8orf33 C8orf34 C8orf82 C9orf85 CA8 CAB39L CABLES2 CACHD1 CACNA1E CACNA2D2 CACNB1 CACNG7 CACNG8 CADM3 CALCA CALCOCO1 CALCOCO2 CALM3 CALY CAMK1D CAMK4 CAMSAP1 CAMSAP2 CAMTA1 CANT1 CAPN7 CAPZB CARHSP1 CASTOR2 CATIP CAV1 CBFB CBS CBX5 CBX7 CBX8 CCDC127 CCDC174 CCDC184 CCDC25 CCDC32 CCDC33 CCDC50 CCDC51 CCDC69 CCDC7 CCDC71L CCDC83 CCL1 CCN4 CCNB3 CCND1 CCND2 CCNL1 CCNL2 CCNQ CCPG1 CCT2 CD101 CD247 CD28 CD47 CD5 CD55 CD59 CD6 CD72 CDC40 CDC42EP2 CDCP1 CDH13 CDH19 CDH2 CDH9 CDK18 CDK2AP1 CDK5RAP3 CDKN1C CDKN2A CDKN2B CDKN3 CDS1 CEACAM19 CEBPD CELF1 CELF2 CELF4 CEMIP2 CENPH CENPP CEP104 CEP20 CEP63 CEP68 CEP72 CERS3 CERS6 CETN3 CFAP263 CFAP410 CFAP61 CFAP77 CFAP92 CFLAR CGNL1 CHCHD6 CHD1 CHMP1B CHMP4B CHN1 CHRAC1 CHRM3 CHST12 CHSY1 CIITA CILK1 CILP2 CIPC CISD1 CIT CKAP2 CLCN5 CLCN6 CLEC16A CLIC4 CLIC5 CLMP CLN8 CLNS1A CLOCK CLRN1 CLSTN2 CLYBL CMPK2 CMTM4 CNGA2 CNPPD1 CNR1 CNTF CNTNAP2 CNTNAP5 COG8 COL5A1 COL5A2 COLGALT2 COMMD3-BMI1 COMMD6 COQ8A COX11 COX7B COX7C COXFA4 CPE CPEB1 CPEB4 CPLANE2 CPLX4 CR1 CRCP CREB3L2 CREB5 CREG2 CRISPLD2 CRP CSE1L CSGALNACT1 CSNK1D CSNK1G3 CSRP1 CSTB CSTF3 CTBS CTC1 CTDSP2 CTNNBIP1 CTNNBL1 CTNND2 CTPS1 CTSC CTSF CUL3 CUX1 CX3CR1 CXADR CXCL12 CYB5D2 CYB5R4 CYFIP2 CYP19A1 CYP2E1 CYP4F12 CYP7B1 CYS1 CYSLTR1 CYTH2 DACT2 DAG1 DAGLB DAP DAPK1 DAPK2 DAPL1 DARS2 DAZ1 DAZ2 DAZ3 DAZ4 DAZAP2 DCAF15 DCAF5 DCAKD DCDC2 DCPS DCT DCTN5 DCTN6 DCUN1D1 DCX DDI2 DDR1 DDX6 DECR2 DENND1A DENND3 DERA DERL2 DET1 DEUP1 DGCR8 DGKI DHFR DHTKD1 DIAPH1 DICER1 DIP2C DIPK1C DIPK2A DIPK2B DKK3 DLC1 DLEU7 DLG5 DLGAP1 DLGAP2 DLGAP3 DMPK DMWD DNAAF4 DNAAF9 DNAH3 DNAJA4 DNAJC10 DNAJC21 DNAJC28 DNAJC4 DNM1 DNMBP DNMT3A DOCK9 DOLPP1 DPF2 DPH3 DPP6 DPP8 DPY19L1 DRD4 DRGX DSCC1 DSE DSG1 DST DTD2 DTHD1 DTWD2 DUOXA1 DUSP1 DUSP15 DUSP3 DYRK1A DYRK1B DYRK2 DYSF E2F3 E2F7 EBF2 ECE1 EDA EDIL3 EDN1 EEF1AKMT3 EEF2K EEPD1 EFNA4 EGFR EGR1 EGR3 EGR4 EHD2 EIF1 EIF2AK1 EIF2AK2 EIF2B2 EIF2S2 EIF4E EIF4E2 EIF4EBP1 EIF4EBP2 EIF4H EIF5A2 EIPR1 ELF4 ELK4 ELN ELOVL2 ELOVL6 ELP2 EMC8 EML2 EML5 EMSY ENAH ENC1 ENDOV ENGASE ENSA ENTPD1 EOGT EP400 EPC2 EPG5 EPHA10 EPHB2 EPHX2 EPHX3 EPN2 EPO EPPIN EPS15L1 EPSTI1 ERC1 ERCC6L2 ERICH3 ERLEC1 ERMAP ERMP1 ERN1 ESAM ESR1 ESRRA ETNK1 ETS1 ETV1 ETV3 ETV5 ETV6 EVI5 EVX2 EXOC3 EXOC4 EXOSC3 EXOSC6 EXTL1 F2RL1 FA2H FADS2 FADS6 FAM117A FAM120AOS FAM120C FAM135A FAM13C FAM151B FAM156A FAM156B FAM163A FAM167B FAM171A1 FAM204A FAM222B FAM43A FAM81A FAM86B1 FANCB FANCD2 FAR2 FAT4 FAU FAXC FBXL13 FBXL20 FBXO28 FBXO3 FBXO30 FBXO32 FBXO46 FBXO48 FBXW2 FBXW8 FCAR FCGBP FCRL5 FEZ1 FGB FGF5 FGF9 FGFBP2 FGFR1OP2 FHIP1B FHL1 FHL2 FKBP14 FKBP5 FLCN FLYWCH1 FMN1 FMNL2 FOSL1 FOSL2 FOXC1 FOXD1 FOXD3 FOXE1 FOXK1 FOXL1 FOXL2 FOXN1 FOXP2 FOXP4 FOXRED2 FRAS1 FRAT2 FRG2C FRK FRMD4A FRMD6 FSTL1 FSTL4 FUNDC1 FUNDC2 FUT4 FUT8 FXN FXR1 FXYD3 FXYD6 FYB1 FZD1 FZD2 FZD3 FZD8 GABBR1 GABBR2 GABPB1 GABRB1 GALNT13 GALNT2 GALNT4 GAN GBGT1 GBX2 GCOM1 GDAP2 GDF7 GEN1 GET4 GFAP GFI1 GFUS GGPS1 GHR GID4 GIGYF1 GIN1 GINS4 GIT2 GJD3 GLCCI1 GLCE GLG1 GLI4 GLIS2 GLS GLT1D1 GLTP GM2A GMDS GMNC GNA11 GNAI2 GNAL GNAO1 GNAS GNG12 GNG2 GNL3L GNPDA2 GOLGA3 GOLGA6L1 GOLGA6L10 GOLGA6L4 GOLGA6L6 GOLGA6L9 GOLGA8H GOLGA8J GOLGA8K GOLGA8M GOLGA8N GOLGA8O GOLGA8R GOLPH3L GORASP1 GOSR1 GOSR2 GP2 GPALPP1 GPAM GPAT4 GPATCH2L GPD1 GPI GPM6B GPNMB GPR151 GPR153 GPR157 GPR180 GPR26 GPR63 GPRC5B GRAMD1B GRAMD1C GREB1L GREM2 GRHL2 GRIN2B GRIN2D GRM1 GSE1 GSK3B GSTO2 GSTZ1 GUCA1A GUF1 GYPE GZF1 H1-0 H1-2 H2AC15 H2AZ2 H2BC17 H2BW1 H3-3B H3C14 H3C15 H3C6 H6PD HABP4 HADH HAUS6 HAVCR1 HCAR2 HCN1 HDAC4 HDGFL1 HDHD2 HECW1 HECW2 HELT HELZ HEMK1 HERC3 HEXD HFE HIC2 HIF1A HIP1R HIPK1 HK1 HLA-DOB HMGA2 HMGB1 HMX1 HMX2 HMX3 HNRNPUL1 HNRNPUL2 HOATZ HOXA3 HOXA9 HOXB13 HOXB3 HOXB5 HOXB6 HOXC13 HOXC5 HOXC8 HOXD12 HPSE HRH1 HRK HS2ST1 HS6ST2 HSD17B1 HSDL1 HSPA12A HSPA14 HSPA6 HSPG2 HSPH1 HTN3 HYKK IAH1 ICMT ICOSLG IDS IFITM2 IFITM3 IFNA1 IFNA10 IFNA13 IFNAR1 IFNAR2 IFT20 IFT38 IFT57 IGDCC4 IGF2BP1 IGHMBP2 IKBIP IKBKG IKZF1 IKZF3 IKZF5 IL10 IL12RB2 IL13RA1 IL17RA IL17RD IL1R1 IL1RAPL1 IL6R ILDR2 ILF3 IMMP2L IMP4 IMPG1 ING5 INO80C INSC INSL3 INSR IPO11 IQGAP3 IRAK1BP1 IRAK2 IRGQ IRX1 ISL2 ITGA1 ITGA3 ITGA8 ITGB1BP1 ITGBL1 ITPA ITPRIPL1 ITSN1 JCHAIN JDP2 JMY JPH3 JPH4 JUN JUP KAT6A KAT7 KATNIP KAZALD1 KBTBD11 KBTBD8 KCMF1 KCNA1 KCNAB2 KCNB1 KCNE4 KCNJ5 KCNJ6 KCNJ8 KCNK12 KCNMB4 KCNN3 KCNQ5 KCTD13 KCTD5 KDM3A KDM7A KHDC1L KIAA0319 KIAA0513 KIAA0930 KIAA1217 KIAA1328 KIAA1549 KIAA1549L KICS2 KIF11 KIF1C KIF26B KIN KIRREL1 KL KLF12 KLF3 KLF7 KLF9 KLHDC10 KLHL11 KLHL15 KLHL23 KLHL29 KLHL3 KLKB1 KLRC3 KMT5A KPNA1 KPNA4 KPNA6 KPNB1 KRT13 KRT78 KRTAP4-8 KRTAP4-9 LAGE3 LAMC3 LAMP1 LAPTM4B LAPTM5 LARP1B LARP4B LATS2 LCLAT1 LCP1 LDAF1 LDLR LDLRAD3 LDLRAD4 LDLRAP1 LEAP2 LEP LGALS1 LGI2 LGI3 LGI4 LGSN LHFPL4 LHX2 LHX3 LHX4 LIG3 LIMK1 LIN52 LMBRD2 LMLN LMNB1 LMNTD1 LMOD2 LNPEP LONP2 LONRF2 LPCAT2 LPIN1 LRATD1 LRP11 LRP3 LRP6 LRRC1 LRRC14 LRRC17 LRRC2 LRRC27 LRRC57 LRRC8B LRRFIP1 LRRK2 LRRN4CL LSM3 LSM4 LSM6 LSMEM2 LTAP1 LTBP2 LTO1 LY6K LYPLA1 LYPLA2 LYRM4 MACC1 MACF1 MAFB MAFG MAG MAMDC4 MAML2 MAOB MAP1B MAP2K1 MAP3K13 MAP3K9 MAP6D1 MAP7 MAP7D2 MAPDA MAPK1 MAPK14 MAPK1IP1L MARK1 MAST3 MB MBD2 MBLAC2 MBNL3 MBP MBTPS1 MCAM MCF2L MCPH1 MCTP1 MCUR1 MDH2 MDK MDM2 MDM4 ME2 MEAK7 MECR MED14 MED16 MED18 MED20 MED9 MEF2C MEF2D MEGF11 MELK MEMO1 METTL16 METTL2A MEX3C MFN1 MGAT1 MGAT4A MICAL2 MICAL3 MIDEAS MILR1 MLANA MLEC MLLT10 MLLT6 MLXIP MMADHC MMP17 MNT MOB1A MOB3B MOBP MOGS MORF4L1 MPHOSPH8 MPRIP MPV17L MPZL1 MR1 MRPL22 MRPL35 MRPL51 MRPL57 MRPS23 MS4A10 MSANTD3 MSC MSH3 MSI2 MSRA MTA3 MTCH2 MTERF3 MTG2 MTHFD1 MTHFSD MTO1 MTPN MTTP MVD MXRA7 MXRA8 MYADM MYCBPAP MYEF2 MYLK3 MYO10 MYO1D MYO5A MYO5B MYO6 MYOD1 MYOM2 MYPN MYRIP MYT1L N4BP1 NAA15 NAA38 NABP1 NACC2 NADK NAIF1 NAP1L1 NAT10 NAT14 NAV1 NAV3 NBEAL1 NBPF10 NCAPD3 NCAPH NCAPH2 NCBP3 NCEH1 NCKIPSD NCR1 NDFIP1 NDN NDRG3 NDUFA10 NDUFA9 NDUFB2 NDUFB8 NDUFV2 NDUFV3 NEDD4L NEGR1 NEK3 NEK6 NEXMIF NFASC NFATC3 NFE2L1 NFYA NHLRC2 NHSL2 NIBAN2 NID1 NIFK NIN NIPSNAP3B NIT1 NIT2 NKAIN2 NKAPD1 NKD1 NKIRAS2 NKX2-2 NKX3-2 NKX6-2 NLRP9 NME1-NME2 NME2 NMNAT2 NNMT NOL4L NOL9 NOS1 NOS1AP NOVA2 NPFFR1 NPHP1 NPHP3 NPTXR NPY2R NQO2 NR1D2 NR1H4 NR5A1 NRARP NRG4 NRGN NRP2 NRXN1 NSA2 NSD1 NSD2 NSG2 NTM NTPCR NTRK2 NTRK3 NUBP2 NUCKS1 NUDCD2 NUDCD3 NUDT3 NUDT4 NUP214 NUP42 NUP43 NUP58 NUTM2F NUTM2G NXPE3 OAS2 OAZ3 OCEL1 OCLN OGFOD1 OGT OLA1 OLFML1 OLFML2A OLFML2B OLIG1 OLIG3 ONECUT3 OPA1 OPA3 OPN5 OPRK1 OPRM1 ORAI2 ORC5 OSBP2 OTP OTUB2 OTUD4 OTUD6A OTUD7A OTUD7B OTX1 P2RX5 P2RX7 P2RY2 PABIR1 PABPC1 PACS1 PAFAH1B2 PAG1 PAK3 PALM PALM2AKAP2 PAM16 PAN3 PANK1 PANK2 PANK3 PANK4 PANX1 PARD3B PARD6B PARP11 PARP14 PARVA PARVB PATE3 PAWR PAX2 PAX5 PAX8 PBX2 PCDH11X PCDH11Y PCDH15 PCDH17 PCDH8 PCDHB15 PCDHB2 PCID2 PCMTD1 PCNP PCP4L1 PCSK9 PCTP PCYT1B PCYT2 PDE10A PDE11A PDE2A PDE4A PDE4C PDF PDGFRB PDHA1 PDIA3 PDK1 PDK3 PDLIM1 PDPK1 PDPR PDSS2 PDZD2 PDZD4 PDZD8 PDZRN3 PELI2 PER3 PEX10 PEX19 PEX26 PEX5 PFKFB2 PFN2 PGBD4 PGF PGM2L1 PGP PHACTR1 PHACTR2 PHF5A PHLDA3 PHLDB3 PHLPP2 PIAS2 PIGG PIGQ PIK3C3 PIK3IP1 PIK3R1 PIM3 PIP4K2A PIP4K2B PIP4P1 PISD PIWIL1 PKIA PKLR PKNOX1 PLAU PLBD2 PLD5 PLEKHA1 PLEKHG1 PLEKHG2 PLEKHG5 PLEKHG7 PLEKHH2 PLEKHJ1 PLEKHM1 PLEKHM3 PLSCR1 PLXNA2 PLXNA4 PMEPA1 PMPCA PMVK POC1A POC1B-GALNT4 PODNL1 PODXL2 POLE3 POLH POLR2D POLR2M POP1 POU2F2 POU3F1 POU3F2 PPARA PPFIA1 PPFIA3 PPFIBP1 PPIC PPIG PPIL4 PPM1L PPP1R15A PPP1R3B PPP1R3G PPP2R1A PPP2R5C PPP2R5E PPP5C PPT1 PRAF2 PRAMEF11 PRAMEF15 PRAMEF26 PRAMEF4 PRAMEF5 PRAMEF6 PRAMEF9 PRC1 PRDM16 PRDM2 PRDX6 PREX1 PREX2 PRICKLE2 PRKAA1 PRKAG3 PRKAR2A PRKCA PRKG2 PRKRIP1 PRMT2 PRMT3 PRPF4 PRPH2 PRR13 PRR14L PRR27 PRR3 PRRT1 PRSS21 PRSS22 PRSS23 PRTG PRUNE1 PSAP PSD4 PSEN2 PSMC3IP PSMD9 PSME3 PSTPIP1 PTAR1 PTBP2 PTCHD4 PTGER3 PTGES3L PTGIS PTGR3 PTGS1 PTPN14 PTPRF PTPRG PTPRU PUDP PWWP3B QDPR QKI QPCT QSER1 QSOX2 RAB11FIP1 RAB11FIP4 RAB19 RAB22A RAB32 RAB33B RAB39B RAB3C RAB3GAP1 RAB3IP RAB5B RAB8B RABGAP1L RABIF RAC1 RAD18 RAD50 RAD51C RADX RAI14 RALA RALGAPA2 RALGPS1 RALGPS2 RANBP9 RAP1B RAP1GAP2 RAPGEF3 RASEF RASGRF2 RASGRP3 RASL10B RASL11A RASSF4 RAVER1 RAVER2 RBBP8 RBFOX2 RBM14 RBM23 RBM33 RBM8A RBPMS RBSN RCC2 RCL1 RCOR1 RD3 RELA RELL1 REPIN1 RESF1 REXO4 RFNG RFTN2 RGS12 RGS7BP RHBDL3 RHOA RIC8B RICTOR RIMBP2 RIMOC1 RIT1 RLN2 RNF130 RNF144A RNF149 RNF150 RNF169 RNF20 RNF43 RNF44 ROCK2 RORB RPA1 RPAP2 RPH3AL RPL27A RPP14 RPP30 RPS23 RPS6KA2 RPS6KA3 RPS6KB1 RPS9 RPTOR RPUSD1 RRN3 RRP1 RSAD2 RSL1D1 RTF1 RTF2 RTL4 RUNX2 RXFP3 RXRB RXRG RYBP S1PR1 S1PR3 S1PR5 SACM1L SAMD11 SAMD12 SAMTOR SAP30L SAR1A SART3 SATB2 SAXO1 SCAF11 SCARB1 SCN2A SCN2B SCRN1 SCRT1 SCRT2 SCUBE1 SDE2 SDHAF2 SEC16B SEC24A SEC24B SEMA4A SEMA4D SENP5 SEPHS1 SERPINA4 SERPINB5 SERPING1 SERTAD2 SESN3 SESTD1 SETD5 SETX SF3B1 SGK2 SH2D4B SH2D5 SH3KBP1 SH3PXD2B SH3RF3 SHANK2 SHISA9 SHROOM1 SHROOM3 SIGLEC1 SIGLEC6 SIN3A SIN3B SIPA1 SIRPA SIRT5 SIX2 SIX3 SIX6 SKI SLC11A2 SLC12A4 SLC12A5 SLC12A6 SLC13A3 SLC16A10 SLC16A6 SLC17A7 SLC1A5 SLC22A15 SLC22A16 SLC22A23 SLC24A4 SLC25A16 SLC25A34 SLC25A37 SLC25A4 SLC25A42 SLC25A45 SLC25A46 SLC27A4 SLC29A4 SLC2A4RG SLC30A4 SLC30A8 SLC34A1 SLC35B4 SLC35D1 SLC35E1 SLC35E2B SLC35F5 SLC38A12 SLC38A9 SLC39A11 SLC39A3 SLC39A9 SLC41A2 SLC44A1 SLC47A1 SLC4A8 SLC51B SLC67A2 SLC6A19 SLC6A7 SLC8A1 SLC9A2 SLC9B2 SLCO4C1 SLITRK4 SLK SLMAP SMAD4 SMAD6 SMARCD1 SMC2 SMCO4 SMIM11 SMIM13 SMIM30 SMIM43 SMUG1 SMURF2 SMYD3 SNN SNPH SNX1 SNX13 SNX20 SNX24 SNX30 SNX33 SNX5 SOBP SOCS2 SOCS4 SOCS5 SOCS6 SON SORBS3 SORCS3 SORT1 SOX1 SOX11 SOX12 SOX13 SOX30 SOX6 SOX8 SP1 SP100 SPATA6 SPATA6L SPATS2L SPCS2 SPEF1 SPEF2 SPEN SPHK2 SPN SPNS2 SPPL2A SPRED2 SPRR2G SPRY4 SPRYD3 SPRYD7 SREK1IP1 SRGAP1 SRP54 SRP68 SRPRA SRRM3 SRSF1 SRSF11 SSH1 SSH2 SSPN SSR1 SSTR2 ST3GAL2 ST8SIA3 STARD13 STARD3 STARD3NL STARD5 STARD7 STAU2 STEAP2 STIM2 STK11 STK4 STKLD1 STOML3 STPG1 STRN STUB1 STX17 STX2 STX3 STX7 STXBP4 SUGCT SUGT1 SUMO3 SUN1 SURF2 SUV39H1 SV2C SWAP70 SYK SYNGR2 SYNGR3 SYNJ1 SYNPO SYNPO2L SYNRG SYT1 SYT10 SYT11 SYT14 SYT15 SYTL4 TAB3 TACC1 TADA2A TAFA5 TAGAP TAL1 TANC2 TAOK1 TARS3 TAS1R3 TAS2R5 TAX1BP1 TAX1BP3 TBC1D10B TBC1D16 TBC1D20 TBC1D22A TBC1D2B TBC1D5 TBL1X TBL3 TBX20 TC2N TCEANC2 TCF12 TCF23 TCF3 TCF7L2 TCHP TCN2 TCTN1 TEAD1 TEAD3 TEDDM1 TENM3 TENM4 TENT5A TENT5C TESMIN TEX26 TFAP2A TFAP2B TFE3 TGFBR2 TGFBR3 TGIF1 TGOLN2 THAP1 THAP8 THRA THSD7B TIA1 TIAL1 TICRR TIFA TIGAR TIMELESS TIMM10 TIMP3 TIRAP TJP2 TK2 TLL2 TLN2 TLR4 TLR6 TMBIM6 TMC4 TMC6 TMCC3 TMED4 TMED8 TMEM106B TMEM126B TMEM132B TMEM164 TMEM167A TMEM169 TMEM184A TMEM185B TMEM196 TMEM204 TMEM209 TMEM229A TMEM231 TMEM234 TMEM236 TMEM237 TMEM26 TMEM260 TMEM268 TMEM45B TMEM59L TMEM63A TMEM67 TMEM71 TMPO TMPPE TMPRSS12 TMT1B TMTC1 TNFAIP2 TNFRSF11A TNFRSF13C TNFRSF25 TNFRSF8 TNFRSF9 TNFSF13B TNFSF4 TNIK TNKS TNRC6B TNRC6C TNS1 TOLLIP TOMM70 TOR1AIP1 TOR1AIP2 TOR1B TOX3 TP53 TP53INP1 TPCN1 TPCN2 TPGS1 TPM4 TPPP TPRG1 TPT1 TRAF1 TRAF3 TRAK1 TRAM2 TRAPPC2 TREML4 TRHDE TRIM14 TRIM4 TRIM44 TRIM46 TRIM6 TRIM7 TRIM73 TRIP4 TRMO TRMT9B TRPC4 TRPM3 TSC1 TSLIG1 TSN TSPAN17 TSPO TSSK6 TTBK2 TTC9 TTLL5 TTPAL TTYH1 TUBB4A TUBB4B TULP4 TVP23C TXNL1 TYMS TYRO3 UBA2 UBD UBE2F UBE2G1 UBE2I UBE2V2 UBL5 UBR1 UBR2 UCHL1 UFD1 UFSP1 UNC119B UNC13A UNC5C UNC5D UPF1 UPF3B UQCRB UQCRQ USP15 USP31 USP49 USP8 USPL1 UTP15 UTP4 VAPB VAX1 VGLL4 VIT VPS13A VPS13D VRTN VSIG10 VSTM4 VTI1A VWA1 VWA5B1 VWC2L WAC WASF2 WASF3 WDR1 WDR13 WDR26 WDR31 WDR33 WDR35 WDR4 WDR41 WDR59 WDR88 WEE1 WFDC5 WIPF1 WIPI2 WNK1 WNT2B WNT3A WRN WTAP WTIP WWC2 WWC3 WWP2 XBP1 XKR4 XPNPEP3 XRCC3 XRCC5 XTBD1 XYLT1 YAF2 YAP1 YDJC YIF1B YIPF4 YIPF5 YIPF6 YLPM1 YME1L1 YTHDF1 YWHAG YY1 ZBED1 ZBED3 ZBTB16 ZBTB20 ZBTB37 ZBTB7A ZBTB8B ZC3H12B ZC3H12D ZCCHC24 ZER1 ZFAND6 ZFHX4 ZFP28 ZFP30 ZFP36L1 ZFP41 ZFPM1 ZFTRAF1 ZFYVE27 ZHX1 ZIC1 ZIC4 ZKSCAN1 ZMAT3 ZMIZ1 ZNF106 ZNF135 ZNF140 ZNF155 ZNF17 ZNF177 ZNF185 ZNF189 ZNF19 ZNF222 ZNF225 ZNF229 ZNF25 ZNF250 ZNF264 ZNF281 ZNF282 ZNF283 ZNF284 ZNF326 ZNF331 ZNF33A ZNF347 ZNF35 ZNF365 ZNF394 ZNF397 ZNF439 ZNF445 ZNF449 ZNF451 ZNF460 ZNF462 ZNF471 ZNF473 ZNF503 ZNF514 ZNF516 ZNF525 ZNF546 ZNF554 ZNF562 ZNF566 ZNF570 ZNF576 ZNF583 ZNF584 ZNF586 ZNF607 ZNF608 ZNF609 ZNF616 ZNF618 ZNF664 ZNF670 ZNF696 ZNF697 ZNF71 ZNF711 ZNF714 ZNF726 ZNF737 ZNF746 ZNF747 ZNF765 ZNF77 ZNF772 ZNF773 ZNF799 ZNF813 ZNF827 ZNF836 ZNF843 ZNF862 ZNF91 ZNF99 ZNFX1 ZNHIT3 ZNRD2 ZPR1 ZSCAN18 ZZEF1
